Paper: PMC13624533
Source: Rummagene, which extracts columns of genes from supplementary tables. Genes are given as human symbols even where the study used another organism, and not in the table's order.

Column: CAM4-15-e72331-s002.xlsx-Sheet1-Trastuzumab_resistance_up
Genes (331): NBPF20, RBPMS, CXCR4, EZR, SPTAN1, CLEC5A, BCL2L2, FIBIN, ZFHX3, EIF2AK2, MAP4, ZBTB20, STEAP2, RSPH3, CAP2, STK32B, SSH1, CCDC80, ARHGEF9, SORBS2, ALKBH5, TELO2, CLIC6, ARID4B, ZNF266, FAM3C, LMOD1, EIF3K, PLAT, CYP2B6, LPAR1, FECH, MTERF2, MYO5A, RECK, C10orf88, TGM2, NTN4, PTPN11, THEMIS2, SIGLEC1, TXNDC15, KLHDC10, ZNF677, ANXA11, RAP1GDS1, PIP4K2C, BTG3, PGK1, ZFYVE27, MPDZ, ACLY, DHRS11, BBX, ABRAXAS2, CEMIP, INSM1, TCEA3, CA12, SLC20A2, SSBP2, NDE1, SH2B1, SH3BGR, FHL2, BCAR3, CSPG4, MCL1, THBS3, IER5L, CDADC1, MLLT6, POMGNT1, DOCK5, GAPDH, CRIP1, C3orf52, ANAPC5, KIT, CALCRL, FBLN1, SOCS5, SLC24A3, SURF4, CFH, IFITM1, TRIM6, NEK6, IFIT1, PSMC1, ROGDI, SYAP1, DYNC2H1, ARHGAP28, SERPINA3, FKBP15, NFATC3, KRR1, IL17RD, GABARAP, DYNC2I1, BBOX1, CTR9, SLC40A1, TNFRSF10C, SOX4, PGPEP1, UGCG, PARN, IL6ST, TUSC3, IGFBP5, ABLIM3, TRNAU1AP, SPATA24, ARHGEF7, NXPH3, SPART, TRIM38, HAUS3, PHF1, ZNF226, RPA1, ZWILCH, GNB4, OSMR, MACC1, CDO1, FZD7, PPFIBP1, GALNT2, TNFRSF1A, MYH14, GSTM2, CD209, MYOF, TSHZ3, CABP4, CTBP2, GSTM1, OGFRL1, CLCN5, C19orf33, AKT3, NKTR, SOCS4, HADHA, IFITM2, NEDD1, NPLOC4, SMAD4, OCLN, RC3H2, TEAD1, KCNC3, CYYR1, PDLIM3, CMYA5, TACSTD2, SPTLC1, TRMT10C, CLEC3A, TIMP2, SEC23IP, PCDH7, GRN, PLEKHA5, ADD1, MFN1, EFCAB13, CPEB2, LRRN1, KIF13A, LNPEP, SPAG8, RERG, ANXA9, CTSK, RBM5, MIA3, RSAD2, PTPRG, IGFBP4, JKAMP, KLHL11, BHMT2, SGCD, CMTM4, ANKRD30A, RAD52, PDK3, HIPK3, MARCHF5, CXCL5, DNALI1, RSF1, POLR3GL, WNK1, CEBPZOS, ITGB8, TTN, ZFP90, ELOB, INSR, SCFD1, CGREF1, CFAP54, RERE, ITPRIPL2, FAR1, COL6A1, IGF1R, ZNF672, NLGN2, PCGF2, GAS1, PDLIM4, YTHDC2, SAXO6, C1QTNF7, DDR2, MGP, THSD7B, SEPTIN8, AGR3, TPBG, SPRY1, CFAP157, INVS, ANKRD10, COPS8, SHROOM1, SLC26A2, PHKA1, MFAP3L, TMF1, TFE3, TAGLN, CST3, RHOC, IFITM3, TNRC18, OXR1, HIVEP3, EIF3I, HOXB4, JTB, CHPT1, ABL1, EREG, TK2, FAM234B, TCIM, DZANK1, SKAP1, REPS2, KLHL3, SYTL4, TSG101, SPIDR, TTLL7, PDE4A, ZSCAN32, TMC4, MED13L, PAQR7, MYO5C, GABBR1, BRD8, EDEM3, BMPR1B, FUT8, MKNK1, SHLD1, CFTR, S100A4, ABCA9, YIF1B, FRS2, DDX52, PLCD3, ZBED5, TNFRSF11B, CTTN, S100A13, BOC, SMN1, OGN, ZNF101, BRI3, CBX1, GALK1, KLK4, HAPSTR1, LRP6, POLR2K, MDM4, RPL35A, TLR5, ATP8B2, DPYSL3, COX7A1, PIK3IP1, CELSR1, FKBP1B, GNS, TLCD3A, STX16, FST, MS4A14, MYO6, TXLNG, OTUD7B, DUSP3, RHOBTB3, LARS1, NDP, SYNPO2, SETDB1, ANXA5, MED25, CARS1, CCN5, ATOSA, VPS28, SPTLC3, CD86, CFAP91, TMEM158, EDNRA, FHL1

Column: CAM4-15-e72331-s002.xlsx-Sheet1-T-Dxd_resistance_up
Genes (464): HEXIM2, SPINT1, LPAR6, TESC, ZNF672, ECHDC2, CCDC88B, GRIN1, CAPN8, BSCL2, PCDHGB5, TMEM125, MATN4, PADI1, APLP1, LOC107987479, PPP1R16A, SNX21, LAGE3, DNAJC17, FUOM, ARMC7, ADGRL1, SYNGR2, TMPRSS13, CYP2D6, HLA-F, SIGIRR, MMP24-AS1-EDEM2, CABP4, TFEB, AMIGO3, ACSM1, CNIH2, BBOX1, ARRB2, MEGF6, TMEM259, VWA1, U2AF1L4, FBN3, GADD45G, JMJD8, SACK1E, DENND2D, LRRC10B, SDF4, C1orf56, FLOT1, ACY1, ALDH1L1, NUBP2, EMC10, TBC1D13, ACOX3, TBXA2R, PEX11A, TMEM213, NPM2, CARD9, TLE2, LRRC45, RABL6, TMC6, GMDS, IFT27, IGSF8, PPIC, EFNA4, STX19, MIGA2, KRABD3, ACAP3, IFI35, ECI1, CAMSAP3, HEXB, TRIM11, MC1R, ZNF48, CDKN2D, JMJD7, GCHFR, RAB15, ARAF, TCN2, STXBP2, GLB1L2, GATA3, RHBDD2, KCNK5, KCNQ1, METRN, NEIL1, CNKSR1, IRX5, ZNF69, GAA, SMPDL3B, CFB, FAM3D, ABHD12, RASSF4, EVA1B, OS9, BARX2, SRCIN1, PPP6R2, RPP25, LIN7B, RGS11, NECTIN2, TTC39C, FOXO6, BRICD5, CCNO, CCDC61, SYNE4, HAAO, CRIP1, KHK, ABCB9, KLHDC7A, TNNC1, IRF2BP1, CMTM8, SMIM1, FAHD2A, SRRM3, CHPT1, ABO, MAP1S, FOLR1, POMT1, TMED1, SMIM22, VAX2, RGS12, BCL3, SPIRE2, PPP1R37, NUCB2, UBAC2, GPX3, KCNIP3, GDPD5, DCXR, PLEKHF1, SLC2A4RG, SPACA4, ZBTB7C, PLIN1, RHCG, TMEM59, ERBB3, SRPK3, TSLIG3C, P4HB, SMPX, TMEM14C, COL18A1, ARHGAP45, GALE, DNAJC1, PRR15L, IL10RB, AGR2, UCK1, LMAN2, PRRG2, SCNN1B, SYNGR1, QSOX1, RBPMS, ANPEP, ORMDL3, FCGRT, CCDC24, TMEM176A, SFTA2, RCE1, ZDHHC12, THEM6, GGCX, TNFSF13, TMEM129, TNK1, ACADS, ATAD3C, ITM2B, PIGT, TNFSF9, CACFD1, ARRDC2, GPRC5C, RAB11B, EPN3, TRIM17, ZG16B, GPAA1, PARD6A, CNPPD1, GPR12, CD36, NTPCR, ENTPD8, C19orf25, PRR14, GNPTG, NHERF2, SPPL2B, BRF1, SRA1, PLAC8, GDPD3, TAB1, HSD3B7, GPT, COL9A2, TREX1, GSTA1, PAQR6, C6orf136, NAGLU, FBXW5, TPRN, SCX, ZNF564, GPR137, GMPPA, CBX8, PPCS, CST2, TMOD1, CPT1C, COQ8B, FASTK, ALG12, CLU, TBC1D7, JMJD7-PLA2G4B, NDRG2, PCIF1, P4HTM, ALDH16A1, SMOX, PAOX, KRTCAP3, PGPEP1, WFDC2, ZNF428, MGST2, FAM234A, ATG4D, NOXO1, SLC5A1, SCAMP4, ZDHHC24, RILPL2, SAA2-SAA4, ERN2, DOK1, ROGDI, DTX1, GGN, KCNH2, FN3K, EDEM2, SHF, CLDN23, KCTD2, ACSF2, TBCD, DMAP1, CXCL17, PGAP3, NGEF, RPH3AL, VASN, OGFOD3, THOC6, FGF17, SIRPG, NECAB3, CDK10, P2RX4, TSPAN33, PBX4, PRR36, PROM2, FAM222A, ATRIP, CYP26A1, NPTXR, CD4, PBXIP1, MPND, CPAMD8, TCN1, PIGR, TMC8, AP1M2, BIK, DNASE2, CFAP73, COMMD7, LMO4, EPHX1, GPR108, TP53I13, CC2D1A, RRAGD, PDZK1IP1, CHID1, TRABD, G6PC3, AQP5, PIGQ, FBXW4, ERP27, LAMB2, CDK2AP2, RHPN1, MLPH, FAAH, FABP12, LMF2, MEGF8, MGP, ASPSCR1, EMC7, SEC11C, CXXC5, EML3, MDK, SLURP1, CSK, TMEM179B, GMPPB, PCP4L1, SELENBP1, RASAL1, SMPD1, GLOD5, ZNF296, GABRP, DRAM2, CD70, PLPP2, BDH2, MED16, SH3GLB2, MMP15, ESPN, TOR2A, LMF1, CCDC106, KLHDC9, TSPAN31, UNC93B1, DUSP23, NUCB1, MISP3, CYTH2, TMED3, CYBA, DGAT1, DDAH2, SLC25A35, CYP4B1, CRACR2B, DHRS3, CST3, CAPN10, CRIP2, AIP, DXO, NEURL3, TCF25, OSBPL7, ANAPC2, TCIRG1, EFNA5, ALG5, RAB17, ACTR1B, TECR, SGSM3, RNPEPL1, DEFB1, CRELD2, SLC39A2, XRCC1, SLC38A10, TMEM176B, ABHD8, GUSB, TESK1, SAA4, CST5, GRTP1, SPSB3, SLC35H1, TNFSF10, PHYHD1, MBOAT7, GFER, BICDL2, IFITM10, PIM3, CRTC1, PECR, LRRC26, CHAD, EPHB3, GSTA2, PLEKHB1, TMC4, B3GALT4, MUC20, DPP7, CKLF, LMTK3, LOC107987478, PELI3, AFMID, ABHD11, KRT13, FAAH2, KEAP1, ZSCAN16, C1orf53, LTBP3, SIPA1, THAP7, SERPINA1, RABEP2, TBC1D7-LOC100130357, SOX8, MICALL2, NXNL2, CYB561, RTN3, TMEM61, RHBDL2, SDF2L1, FZD10, ACBD4, SFI1, ACYP2, TRPV4, C2, DDRGK1, KMT5C, CNNM2, MAN1B1, ICA1, VMO1, TSPAN15, RNASE6, CD14, CCL28, NHERF1, OVOL2

Column: CAM4-15-e72331-s002.xlsx-Sheet1-T-Dxd_resistance_down
Genes (742): DNER, GRHL3, ALDH4A1, EHD1, GPNMB, LAMA1, SLIT2, MEDAG, HES2, C1orf52, ERVMER34-1, SMARCA1, MLLT11, GPT2, CDKN2B, ASAP1, AKAP3, VTA1, CISH, FKBP1A, CPVL, DLK2, SHROOM2, NRG1, PLEK2, STEAP1, AKAP12, NEXN, RHOBTB2, ADGRF4, NDN, TMEM131L, STAM2, LAMB1, TMEM50A, CACNA2D1, PCYT1A, MNT, RAB11FIP2, SNX5, SERPINH1, HMGA2, TNPO3, TLE4, EFL1, STAT4, OPTN, ARHGAP29, DLC1, EXOC1, HFE, HAS2, STX6, COL4A5, CXCL14, THOC3, TGFBR1, GRIK3, ITGA9, SERBP1, BRD2, CHMP5, ADORA2B, PEAR1, IFI16, ZBED2, ITGA4, FBLIM1, TRMT6, LOC107987457, STX2, PGM2, EXTL2, PLD5, MERTK, NUDT11, CDRT15, KLHL13, RAB1A, VPS29, EFNB1, THOC5, DUSP7, TFRC, NIPAL4, GPR161, MEAF6, EIF2S3, SNX10, TOR4A, INA, WDR47, UBAP1, GAST, PPP1R14A, PRNP, ALDH1L2, RASSF9, RAP1GDS1, TDG, DOCK11, DCBLD1, POU3F3, RNF2, MAP7D3, SLC16A1, PCDHA11, SAMD5, TAGLN3, ADK, VDAC1, BTBD1, GSDMA, DEPDC7, ZNF880, DCAF6, ZBTB9, P2RY1, LAMA4, BFAR, MEMO1, ERGIC1, DTNA, NOS1, RAB5C, ACTG2, NEO1, DSG3, WDR41, C6orf141, GAS7, VPS25, RAB38, SH2D2A, TENM2, C8orf48, CRTAP, CEBPG, LRPAP1, ANOS1, SEC61B, PPP2R2C, ENTPD7, GPC4, GTF2F2, GLO1, MTSS1, SSH1, ATP10D, IL1RAP, FNTA, BCL7A, PLCG1, COL5A3, CLDND1, SDR16C5, PANX1, AJUBA, RUNDC3A, SGK3, ARHGAP21, ELOVL4, ETV5, AKR1B1, PTK2B, TCP11L1, BTBD19, SH2D5, RAP1B, RHBDF2, IL1B, NLN, CMBL, ELK3, SLC7A11, SNF8, AP1B1, COL4A6, NTM, AHCY, TENM3, GGA3, GCSAM, YBX1, KLF7, AJAP1, RAB14, CSRP1, GPC1, CPXM2, PHLDB2, SLC16A2, ARTN, COMMD5, TSPAN7, RALGPS2, MSRB3, SPP1, MLKL, JAG1, ME1, PSAT1, SYT1, NMNAT2, FRMD6, DSC3, CAMK2D, PLVAP, HSD17B12, RTN4, GSK3A, GAS1, TNFRSF10D, FBN2, ZNF502, SERPINE2, VPS26A, ATP8B2, SNCA, RAB43, CHMP4B, FN1, STC1, PCDH7, ENOX1, GALNT12, FLNA, NABP1, CADM3, CHI3L1, RRAS2, SEC61G, CD109, PTPN1, BCL6, KDM5B, UBE2Z, JAK3, HGS, CNIH1, TUBGCP4, LRRC4, TFPI2, ZNF516, MSANTD3, SPMIP5, SAMD9, KIF1C, GPN1, POLR3G, TCEAL7, YWHAZ, ZNF697, STAMBP, PEX3, CYP26B1, PCYT1B, RAP2B, UGCG, RPS27A, COL3A1, MAST4, BICD2, JARID2, SLC2A9, RAB27A, C1orf74, CD276, METTL3, PMAIP1, OLA1, ABCC1, ARMCX1, KRT71, ISM1, STMN2, TRAPPC2, CLCF1, PI15, IL6R, TPD52L2, PLA2G4E, PJA1, SDC1, CNTN1, CCDC122, LRRFIP2, AMOTL1, CPNE8, SOX7, PRMT8, WNT9A, EDNRA, CAP2, SEC22A, EOMES, PDPN, ANXA2, SERPINB2, RAB10, LMTK2, ELOVL6, DENND2C, LPAR3, GJA3, PRKACB, KCTD12, SLC37A3, JAM3, MYO1B, MARCKS, SNX3, ANKS1A, TRO, NOTCH1, TP63, EGR3, PLK3, BCLAF1, L3MBTL4, CYP2S1, RIMS2, SLC35F2, SERPINB5, STARD4, DENND6A, EPAS1, RAB7B, GPR87, PTPN13, AREG, GAS6, PAK1, PSMD3, SOS1, ANXA5, XG, FAM89A, ANKRD27, MAPKBP1, RAB9A, KIF3C, PPARG, SNX22, BDKRB1, STX12, PSPH, ABRACL, ANTXR2, NHSL1, TCF3, LTA4H, HLA-DQA2, TMEM200A, AFG2B, RNF26, STX7, CCND2, RBM3, CNTNAP1, ARID3B, AXL, FAM20B, SNX33, CRLF3, UBA6, VAMP2, FLOT2, TMCC1, WASHC4, A2ML1, HDGFL3, SNX18, UTP4, ARC, SNAPC1, RAB5B, VPS28, SPATS2, RAB31, GLT8D2, TM4SF19, SLC6A15, MYH10, SORCS2, DCBLD2, EHBP1, SQLE, RNF8, IFNA1, NUDT10, DLX5, NLRP2, ITM2A, C1S, CDC37, TMCC3, CTHRC1, RAN, PEG3, PID1, STK39, MTAP, MYC, MSN, INTS13, DST, CTSL, NYAP1, UBE2E2, FAT2, HLA-DQA1, LRRC8C, PPP4R4, USP8, KLF6, RRAGC, NRP1, SEC23IP, EGFR, UBE2V1, THSD1, CDH13, CDV3, MAP4, SLC25A43, FERMT1, PTPRG, MEX3B, FSD1L, VGF, ETS1, EPGN, SLC25A3, GBP6, IKBIP, BNC1, PKIA, SLC38A2, MYO18A, ANKS6, CAV2, YWHAQ, NLRP10, IER5, SLC12A8, CFTR, MAP3K20, MICU3, TPCN1, MARK3, EPB41L2, LAPTM4B, BCL10, ADTRP, VPS37D, IFIT3, THRB, THBD, GNAI1, GGACT, NRAS, LAMTOR1, EREG, OSBPL6, GLDC, BDKRB2, PAMR1, IRS1, CBARP, FYN, SH2B3, SOWAHC, NRBF2, LZTS1, NEFL, PLEKHG3, KLK13, TMEM9, ATXN7, TMEM69, CAMP, ZNF618, CEMIP, C14orf132, ITGA3, AP1G1, UAP1, AOC1, SLC20A1, RTCA, NIPSNAP2, PAPSS2, TREM2, CBX3, EDARADD, PASK, SELPLG, TPD52, KRT6A, ELAVL2, PABPC4, SACK1F, SNX17, LTBP1, CCL2, AOX1, PAG1, SLC4A7, LAMC2, CPNE3, SEC24A, GNAI3, FHL1, NID1, EHD4, HSPE1-MOB4, COL12A1, LTBP2, TRAPPC5, ID3, DESI1, SUSD3, ALOXE3, MAB21L1, IGF2BP2, MMP1, DNAJB5, MCTP1, CSF3, KIRREL1, MAP4K4, MAGEE1, ACTRT3, WBP4, PCSK9, MTHFD2L, PPP1CB, SRPX2, UBA52, OAF, RIC8A, CAVIN2, NECTIN3, CORO2B, SPON1, FZD8, MSANTD3-TMEFF1, CRKL, TWIST1, THAP1, MBD1, SLC27A6, MIMS1, ACLY, KRT6C, SRPX, BLCAP, CDCA7L, RIN2, RAP1A, RHOA, FOSL1, MREG, POLR1B, IPPK, COL5A2, DUSP6, HACD4, THBS2, SQSTM1, MGST1, B3GNT5, SDHC, CORO1C, DSP, BRINP1, COMMD8, AK4, STAM, TBL1X, VPS33B, FAM110C, FLRT3, ANXA8, DSTN, AMIGO2, CDK7, GADD45A, VAMP3, RAB22A, SLC20A2, METAP2, BACE1, ARHGAP1, FEZ1, TUBB3, EIF2S2, TAF9, FBXL7, RNF11, PRKCQ, SC5D, NRCAM, AKT3, CTNNAL1, PLS3, PPP1R18, FUT8, ADAM23, SNAI2, COPS8, NT5DC3, NCS1, CAV1, CHST10, FHOD3, DPP4, SERPINF1, ARHGAP24, MTHFD1L, KDR, HBEGF, SNAP23, APBA2, UBE2E1, ZDHHC8, DNAJB6, PTPN12, TBC1D2, CEP170, CDKL2, DUSP1, IL4R, DCUN1D3, CCNY, BMP2, ZFP28, SYNJ1, CREB5, BZW1, A2M, SLC9B2, BASP1, DYNLT3, ARG2, SHC1, PKP2, INPP5F, TAF1B, ARL9, PWP1, NAP1L2, UBE2Q2, PRICKLE2, FMNL2, ADAMTS1, FHL2, TRPV3, DSC2, WDR45, ADH5, HSD17B11, VAMP4, CYP27B1, TMEM43, RARB, TNS4, LHFPL6, CTSC, ARPC2, CLCN3, GPR137B, LPAR1, GCNT4, PNLIPRP3, CCNA1, TMEM154, MSMO1, NEFM, CMIP, GLI3, TUBB2A, LAMA3, GRB2, STOM, VPS18, ENTPD3, OPN3, RPS6KB2, DBN1, HAS3, WDFY2, UST, DUSP11, PPP1R21, CLIP2, TRNP1, EHD2, PLAU, CDH3, ARHGAP25, NT5E, NAA20, HMGA1, DDR2, KCNE5, DCAF4, HOOK3, ESYT1, EGR1, DKK1, IGSF3, IRF6, ROS1, MYH9, MALT1, SPOCD1, SLC35G2, IFNGR1, CLMP, ALDH1B1, SACK1B, CWH43, GRB14, TMTC1, PROCR, CSNK1E, ELL2, IL13RA2, AEBP1, STK17A, FKBP1C, MOXD1, DSE, USO1, VPS11, C11orf24, SACK1G, PTAFR, LZIC, HEG1

Column: CAM4-15-e72331-s002.xlsx-Sheet1-T-DM1_resistance_down
Genes (221): IGF2, P4HB, RPSA, RPS2, CFL1, GOLPH3, COL1A2, JCHAIN, SRRM2, RPL7A, RPL5, RPL10A, RPL34, YBX1, MYH9, TUBB, CAP1, DDX17, SELENOP, B2M, PRRC2C, RPS27, RPL6, GPS2, BEST1, MMP2, CD44, RPS25, RPL29, SFRP4, PPDPF, NFIA, RPL24, HDLBP, RPS8, HLA-DRB5, TMSB4X, RPL37, RPS11, HSPA8, RPL26, FTL, RPS9, CCDC6, CD74, RPL13A, METRNL, LOC102723407, FAU, CCDC152, RPL19, RPS12, HOXB3, MUCL1, COL3A1, ATF4, RPL27, DGCR6, HNRNPU, RPL14, TXNIP, IRF2BP2, SCGB2A2, SNRNP70, CALR, RACK1, RPS20, OAZ1, RPL36, RPL23A, RPL28, ACTB, CTSB, SON, GNG5, PTPRF, RPL8, AHNAK, TXNDC5, PPP1R14B, HLA-DRB1, MDK, FN1, C3, IGFBP2, RPS4X, HLA-DQB1, CAPS, RPL7, MGP, TMSB10, ZNF207, PRODH, H2AC13, ACTG1, S100A9, EIF4EBP2, TPM4, C1QB, NUMA1, LRP1, RPS13, SDC1, RPS14, PSAP, OGT, TIMP2, TMED2, HLA-A, GAPDH, CD24, HLA-DPA1, H4C5, JUND, RPS15, RPL13, PFN1, HLA-E, VIM, ANKRD30A, TPT1, COL1A1, IGFBP7, HLA-DQA1, RPL38, H1-4, SH3BGRL3, HLA-C, UBA52, CDC37, HLA-DRA, BGN, RPL41, TMEM123, ARHGDIB, ATN1, BTG1, RPS5, ARHGDIA, HLA-DPB1, TNC, SFPQ, RPL23, H2AC14, TAPBP, RPL32, RPL4, CYP4Z1, VCAN, WIPF2, ZFP36L1, MCL1, PABPC1, SERPING1, RPL18, EGR1, IER3, ERBB2, RPLP0, ZFP36L2, CNN3, MYL9, CCNI, RPL37A, RPS15A, RPS6, ARF1, RPL12, TAGLN, IFITM3, JUN, EEF2, S100A11, COL12A1, UBC, TUBA1B, FLNA, SFRP2, XBP1, RPS18, MXRA5, RPL27A, PTMA, CST3, RPLP2, EEF1B2, HSP90AB1, FTH1, KRT7, IGFBP5, PNRC1, HLA-B, CSDE1, EEF1A1, GOLGA8A, RPLP1, RPL35, CTSD, RPL18A, RPL10, RPS16, AEBP1, SRSF11, SPARC, H3-3B, RPL3, SF1, EIF4G2, GLRX5, RPL31, LUM, RNASE1, HNRNPA2B1, HNRNPF, RPL15, IQGAP1, POSTN, RPL11, THBS2, UBB, RPS3A

Column: CAM4-15-e72331-s005.xlsx-Depmap_final_genes-Gene
Genes (82): FLCN, FTH1, BIRC6, KAT5, SCAP, ARF1, AP2M1, PIK3CA, HMGB1, NDUFA6, ERBB3, ESR1, SLC3A2, EEF1B2, SLC38A2, NDUFAF4, RPL35A, EGR2, CHKA, VPS37A, NDUFB3, RPS20, ARF6, APH1A, HSP90B1, TBL1XR1, BIRC2, TFAP2A, UBE2N, GLS, STX4, NDUFAF3, ACTG1, PRRC2A, COXFA4, NDUFB2, ZNF217, TLK2, FPGS, NDUFB11, MT2A, NDUFS1, RHEB, NDUFS5, COX6A1, MT1E, ACTB, CFLAR, FADD, RELA, RPS28, PPIA, GFPT1, GATA3, RPL30, ERBB2, FASN, CDC25B, FOXA1, SLC2A1, PC, TUBB4B, NDUFB9, NDUFA5, CFL1, NDUFB1, NDUFA8, COIL, CDK4, FKBP1A, NDUFA1, NDUFB10, NDUFS8, TUBA1C, UBA6, FNTA, PSMA6, KRAS, HSF1, VDAC1, RPL36, ATF4
